Paper: PMC6757416
Source: Rummagene, which extracts columns of genes from supplementary tables. Genes are given as human symbols even where the study used another organism, and not in the table's order.

Column: 12967_2019_Article_2071.nxml--Editors
Caption: a significant contribution of RNA editing in the pathogenesis and progression of cancer (Table **1**)  RNA editing events in cancerA-to-IADAR1, ADAR2ADAR2ADAR1AIDAPOBEC1APOBEC3BAPOBEC3G
Genes (6): ADAR, ADARB1, AICDA, APOBEC1, APOBEC3B, APOBEC3G
